Paper: PMC8495032
Gene lists read by software from the paper's tables and supplementary files (Rummagene). Names were converted to human gene symbols, whatever the organism studied; row order is not kept.

Column: main.nxml--Mutated_Gene
Caption: (i.e. NRAS, KRAS, or CBL) or cohesin complex components (i.e. STAG2, or RAD21) [8,9,17]. **Table 1**  Relevant mutations and noteworthy clinical consequences / targets in MDSDNMT3ATET2ASXL1Spliceosome gene mutationsSF3B1IDH1 and IDH2RUNX1NRAS, KRASTP53PPM1DNPM1
Genes (8): RUNX1, PPM1D, ASXL1, DNMT3A, TET2, TP53, NPM1, SF3B1
